Paper: PMC11385081
Gene lists read by software from the paper's tables and supplementary files (Rummagene). Names were converted to human gene symbols, whatever the organism studied; row order is not kept.

Column: jciinsight-9-179276-s074.xlsx-Fig_S4-Unnamed_0
Genes (11): DCTN5, ARPC5L, STX5, DISC1, SAXO6, UBL5, NDUFV2, MRPL11, ADM2, PDK1, MRPS12
